Paper: PMC8799659
Gene lists read by software from the paper's tables and supplementary files (Rummagene). Names were converted to human gene symbols, whatever the organism studied; row order is not kept.

Column: 41467_2021_27895_MOESM4_ESM.xlsx-Supplementary_Dataset_5-Unnamed_3
Caption: To better understand secretory luminal LMC heterogeneity, we compared LC**1**  Supplementary Datasets 1-10
Genes (64): ADGRE5, ALCAM, ANGPTL4, ANXA1, APP, AREG, C3, CCL3, CCL3L1, CCL4, CCL5, CD6, CD69, CD99, CDH1, CLEC2B, CLEC2D, CSF1, DSC2, EFNB2, EGF, ENTPD1, EREG, F11R, GAS6, GRN, HBEGF, HLA-DMA, HLA-DMB, HLA-DOA, HLA-DPA1, HLA-DPB1, HLA-DQA1, HLA-DQB1, HLA-DRA, HLA-DRB1, HLA-DRB5, HLA-F, ICAM1, ICAM2, IL16, IL1B, IL34, ITGB2, LAMB3, LGALS9, MDK, MIF, MPZL1, NAMPT, OCLN, OSM, PECAM1, PTPRC, RETN, SELL, SELPLG, SEMA3C, SEMA4A, SIGLEC1, SPP1, TGFB1, TNF, TNFSF12

Column: 41467_2021_27895_MOESM4_ESM.xlsx-Supplementary_Dataset_5-Unnamed_4
Caption: To better understand secretory luminal LMC heterogeneity, we compared LC**1**  Supplementary Datasets 1-10
Genes (48): ADORA1, ALCAM, AXL, C3AR1, CAP1, CCR1, CCR5, CD4, CD44, CD55, CD6, CD74, CD99, CDH1, CSF1R, DAG1, DSG2, EGFR, EPHB4, F11R, FPR1, HAVCR2, ICAM1, ICAM2, IL1R2, INSR, KLRB1, LILRB1, LRP1, MPZL1, MRC1, NUCLEOLIN, OCLN, PECAM1, PILRA, PLXNB2, PLXND1, PODXL, PTPRC, SDC2, SDC4, SELL, SORT1, SPN, TLR4, TNFRSF12A, TNFRSF1A, TNFRSF1B

Column: 41467_2021_27895_MOESM4_ESM.xlsx-Supplementary_Dataset_5-Unnamed_9
Caption: To better understand secretory luminal LMC heterogeneity, we compared LC**1**  Supplementary Datasets 1-10
Genes (28): ADGRE5, ALCAM, APP, CD6, CD99, CDH1, CHDH, CRYGC, EGF, ENTPD1, F11R, GRN, IL16, IL1A, ITGB2, MIF, MPZ, NAMPT, OCLN, OSM, PECAM1, PTPRC, SELL, SELPLG, SEMA3F, SPP1, TNF, TNFSF12

Column: 41467_2021_27895_MOESM4_ESM.xlsx-Supplementary_Dataset_6-Unnamed_2
Caption: To better understand secretory luminal LMC heterogeneity, we compared LC**1**  Supplementary Datasets 1-10
Genes (838): AASS, ABCA1, ABCB1, ABCC8, ABCD3, ABI3BP, ABL1, ACE2, ACO1, ACOT7, ACOX2, ACSF2, ACTG2, ACVRL1, ADAM8, ADAMTS4, ADGRA2, ADGRE5, ADRA2A, ADTRP, AGR2, AGR3, AHCYL2, AIFM2, AKAP1, ALDH1A1, ALDH1A3, ALKBH7, AMN1, ANKRD22, ANKRD50, ANO1, ANTXR2, ANXA10, AP1S2, AP2B1, APH1B, APLP2, APOBEC3B, APOD, APOLD1, AQP5, ARFGEF3, ARHGAP29, ARK2N, ARMC8, ARNT2, ARSG, ASNSD1, ASPM, ATP2C2, ATP5MJ, ATP6V1B2, ATP6V1C2, ATP6V1G1, B3GNT8, BACE1, BANP, BASP1, BATF, BBLN, BCL2, BDKRB1, BGN, BIN1, BIRC2, BLOC1S6, BMP6, BNIP3L, BORCS5, BRINP1, BTRC, C18orf32, C19orf33, C1S, C1orf54, C21orf91, C4A, C4BPA, C4BPB, C5orf46, C7, CA8, CAB39L, CACFD1, CACNA1G, CALB2, CALHM2, CALML5, CAMK1, CAPG, CAPN13, CAPN8, CARD14, CAV2, CBLB, CCDC3, CCDC74A, CCDC80, CCDC9B, CCL19, CCL26, CCL28, CCL8, CCN4, CCN5, CCR7, CD200, CD248, CD47, CDH11, CDH4, CDK14, CDKL1, CDKN2C, CEACAM1, CENPU, CFD, CFH, CGAS, CH25H, CHAF1B, CHI3L2, CHN1, CHST15, CHST2, CIB1, CILP, CISD1, CLDN1, CLEC2B, CLIC2, CLIC6, CLSTN2, CMPK1, CNIH3, CNRIP1, COG1, COL11A1, COL12A1, COL14A1, COL15A1, COL1A2, COL3A1, COL5A1, COL5A2, COL6A3, COL8A2, COLEC12, COLGALT2, COQ8A, CPED1, CPQ, CPSF4, CPT1C, CRABP1, CRADD, CRIP2, CRISPLD2, CROT, CRTAP, CTHRC1, CTNND2, CTSK, CTSL, CTSV, CUZD1, CXCL12, CXCL3, CXCL9, CXCR3, CYB5A, CYB5R1, CYB5R2, CYBRD1, CYP24A1, CYP26A1, CYP4F11, CYTH3, DAB2IP, DACT3, DARS1, DAXX, DCHS1, DCN, DCP1A, DCSTAMP, DDIAS, DDT, DEFB4A, DEFB4B, DENND11, DENND2A, DEPP1, DIP2C, DISP1, DKK3, DLC1, DLG4, DLK1, DNAJB6, DNAJC12, DNALI1, DNER, DNM1, DNTTIP1, DOCK11, DPH5, DPT, DPYSL3, DRAM2, DRAXIN, DRC10, DTNB, DTX1, DUSP16, DYRK2, EBF1, EBF3, EBI3, EBPL, ECEL1, ECM1, ECRG4, ECT2, EEF1A2, EEIG2, EFEMP2, EFHC1, EFHD1, EFHD2, EGLN1, EIF1B, EIF2A, EIF2D, EIF2S3, EIF3D, EIF3G, ELMO1, EMILIN2, EML1, EMX2, ENPP1, ENPP2, ENPP4, ENPP5, EPB41L3, EPHB1, ERG, ERMP1, ERP27, ESPNL, EZH2, F10, FABP7, FAM110B, FAM222A, FAM43B, FANCD2, FASN, FBLN2, FBN1, FBP1, FBXL7, FBXO2, FCER1G, FCGRT, FDCSP, FGD3, FGF1, FGF18, FGFBP1, FGR, FHOD3, FILIP1, FMO3, FOLH1, FOXA1, FOXD2, FOXF2, FREM1, FRMD1, FRMD4A, FRZB, FSIP1, FXYD6, FYCO1, FZD9, GABRP, GADD45G, GAL, GALNT10, GALNT14, GALNT15, GALNT6, GAS6, GCNA, GCNT3, GDF10, GFPT2, GJA4, GJC1, GLG1, GLI2, GLRX, GLUD1, GNB4, GNG4, GNG7, GOLM1, GOLT1A, GOLT1B, GPAT3, GPATCH8, GPC3, GPC4, GPR160, GPR87, GRB14, GREM1, GRP, GRPEL2, GRSF1, GSC, GSN, GTF2B, GUCD1, HACD1, HADH, HDGF, HECTD2, HEPACAM2, HERC5, HES2, HEYL, HGF, HHAT, HIBCH, HIPK2, HJURP, HLA-DMA, HLA-DRA, HMCES, HOXC8, HPGD, HPS3, HRC, HS3ST4, HSD17B2, HUWE1, IBTK, ICE1, ID2, IDO1, IER5, IFI27, IFITM1, IFNLR1, IFRD2, IGDCC4, IGF1, IGF2BP2, IGFBP5, IGFBP7, IL10RA, IL11, IL13RA1, IL13RA2, IL15RA, IL17D, IL1R1, IL23A, IL33, INPP4B, IRAK3, IRS1, IRX1, IRX2, ISLR, ITGA6, ITGB2, ITGB3, ITGB4, ITM2C, ITPRIPL1, JAM2, JPH2, KAZALD1, KCNE4, KCNE5, KCNK6, KIF16B, KIF1A, KIT, KLF2, KLHL2, KLHL7, KLK10, KRT10, KRT15, KRTAP6-3, KRTCAP3, KTN1, LAMA2, LAMA3, LAMA4, LCMT1, LCN2, LDOC1, LETMD1, LGALS7, LGALS7B, LHFPL2, LHFPL6, LIMK1, LINS1, LIPH, LIX1L, LMO4, LMOD1, LNX2, LOXL4, LPAR1, LPL, LRP1, LRP12, LRRC17, LRRC32, LTF, LUM, LY96, LYPD6, LYPD6B, LZTS1, MAFB, MAFG, MAN1C1, MAOB, MAP3K13, MAPKBP1, MARCO, MATN3, MBOAT1, MCCC1, MCL1, MDFIC, MDGA1, MEDAG, MEGF9, MEIS1, MELTF, MESP1, MFAP4, MFAP5, MFHAS1, MGAT4A, MLPH, MMP1, MMP10, MMP14, MMP2, MMP23B, MMP27, MMP9, MON2, MPP7, MREG, MRGPRX4, MRPL45, MRPL46, MRPS10, MRPS24, MRPS33, MSC, MSX1, MT1G, MT1H, MYB, MYCT1, MYLK, MYO19, MYOM2, NAP1L2, NCALD, NCOA3, NCOA7, NDRG2, NDST2, NEBL, NECTIN2, NEURL3, NEXN, NFASC, NID2, NOA1, NOSTRIN, NOXO1, NPDC1, NR2F1, NR4A1, NR4A2, NRG1, NRN1, NRP1, NSMAF, NT5DC3, NT5E, NTF3, NTF4, NUP210, OAF, ODAM, OGN, OMD, OSBPL5, OSGIN2, OXT, OXTR, P3H1, P3H3, PAAF1, PAG1, PANX1, PCDH18, PCOLCE, PCOLCE2, PCP2, PCSK5, PDE4D, PDGFA, PDGFC, PDGFRB, PDGFRL, PDK4, PDZK1IP1, PELI2, PENK, PFKFB2, PGAP4, PGBD5, PGM3, PGR, PHF10, PHF21B, PI16, PICALM, PIGR, PKDCC, PLA2G4A, PLAC9, PLBD1, PLCL2, PLCXD1, PLEKHA6, PLEKHB1, PLEKHF2, PLEKHH2, PLGRKT, PLIN2, PLPP3, PLPP7, PLPPR4, PLSCR4, PLTP, PLXNA2, PNPLA8, POGLUT2, POLR1C, POPDC1, POU2AF3, PPL, PPP1R1B, PPP1R3C, PPP1R3F, PRDM1, PRDX6, PREX1, PRKAA2, PRKAR1A, PRMT1, PROM1, PRPH, PRR15, PRR16, PRR4, PRRX2, PSD4, PTGER4, PTGES, PTGIR, PTPN1, PTPRH, PTPRT, PTPRZ1, PTX3, PXN, QARS1, QSOX1, RAB11B, RAB21, RAB23, RAB24, RAB33A, RAB3IL1, RAB5C, RAB8B, RALGPS2, RAMP1, RARRES2, RASAL1, RASEF, RASGEF1A, RASGRP1, RASL11A, RBBP8, RBBP8NL, RBP5, RBPMS2, RCN3, REEP6, REL, RFTN1, RGS16, RGS4, RHOQ, RND3, ROPN1, ROR2, RPL12, RPL22, RPRD1A, RPS6KA1, RRAGD, RSAD2, RSPH1, RSPO3, RUBCNL, RUNDC1, S100A1, S100A4, S100A8, S100A9, SAA4, SAP30L, SCAMP5, SCARA3, SCARA5, SCARB1, SCCPDH, SCUBE2, SDC2, SDR16C5, SEC11A, SEC31A, SEMA3B, SEMA3C, SERPINA5, SERPINB2, SERPINB4, SERPINB5, SERPINB7, SERPINE1, SERPINF1, SERPING1, SFN, SFRP2, SH3BGRL2, SH3PXD2B, SIDT1, SLC15A3, SLC18B1, SLC25A19, SLC25A37, SLC25A4, SLC26A3, SLC26A9, SLC27A1, SLC28A3, SLC2A14, SLC2A3, SLC34A2, SLC35F3, SLC38A6, SLC39A6, SLC39A8, SLC46A1, SLC5A6, SLC6A14, SLC7A8, SLC9A9, SLC9D1, SLCO2A1, SLIT2, SLPI, SMAD3, SMOC2, SMPDL3B, SMURF1, SMYD3, SNPH, SNX29, SOAT1, SOD3, SORCS2, SORT1, SOX10, SOX13, SOX8, SP1, SPAG5, SPDEF, SPINK1, SPOCD1, SPOCK1, SPON2, SPP1, SPRING1, SPSB1, SRGN, SRPX, SSPN, SST, SSTR2, ST6GALNAC5, ST8SIA1, STK10, STK17A, STK26, STX12, STX4, SULF1, SULF2, SUSD3, SVEP1, SYK, SYN2, SYT11, SYT17, SYTL4, TAC1, TAF1A, TAGLN, TBC1D31, TBC1D4, TBL2, TBX15, TBX2, TCFL5, TCP11L2, TENT5A, TES, TESC, TFCP2L1, TFF1, TFF3, TGFB1I1, TGFB3, TGFBRAP1, THADA, THBD, THBS4, TIMP3, TIMP4, TLR2, TLR5, TMC5, TMCO4, TMEM116, TMEM130, TMEM139, TMEM176A, TMEM176B, TMEM178A, TMEM184A, TMEM204, TMEM237, TMEM41A, TMEM45A, TMEM53, TMEM88, TMSB15A, TNFAIP6, TNFRSF11A, TNFRSF8, TNFRSF9, TNFSF14, TNIK, TNIP3, TNNT3, TNS4, TOX3, TP53, TRIM2, TRIML2, TRMO, TRMT44, TRPC1, TSPAN13, TSPAN15, TTC39C, TTLL4, TTYH1, TWIST1, UAP1, UBB, UBL3, UGCG, USP31, USPL1, VCAN, VIM, VNN1, VSIG2, WASL, WEE1, WFDC2, WFDC3, WNT5A, WNT5B, YPEL2, YPEL4, ZBTB20, ZCCHC14, ZDBF2, ZDHHC21, ZDHHC7, ZEB1, ZEB2, ZFHX3, ZFHX4, ZFPM2, ZFX, ZNF101, ZNF219, ZNF385D, ZNF518A, ZNRF2, ZP4
